Paper: PMC9478897
Source: Rummagene, which extracts columns of genes from supplementary tables. Genes are given as human symbols even where the study used another organism, and not in the table's order.

Column: Table_1.XLS-lncRNA-mRNA-miRNA
Caption: to predict target genes (combined with existing mRNA data), and constructed lncRNA-mRNA co-expression networks (**Supplementary Table 1**)  lncRNA-mRNA regulatory network  Click here for additional data file
Genes (252): ADAM15, ADAM22, AGBL1, ARAP2, ARHGEF3, ASAP1, ASTN2, ATP1B4, ATRNL1, BACH2, BARX2, BEGAIN, BLCAP, BMP7, CABLES1, CACNA1S, CADM1, CALCR, CAMK4, CAP2, CASQ2, CHD7, CLIC3, COBL, COL26A1, COL6A6, COLQ, COPG2, CPED1, CREM, CSAD, CUX2, CX3CL1, DCHS2, DGKG, DISC1, DKK3, DLG2, DMD, DMKN, DSG2, DSG3, DTNA, DYSF, EBF2, EDARADD, EDN3, EEF1AKMT1, EEPD1, EFNA4, EFNA5, EGFLAM, EGFR, EML6, EPB41L1, EPB41L2, EPB41L4B, EPHA3, EPHA5, ERBB4, EXD3, EYA1, EYA4, FAM227B, FAT3, FBXW2, FKBP9, FMNL2, FOXO6, FOXP2, FREM1, FRMD4B, FRMD6, FRMPD4, GALNT17, GALNT8, GATA3, GLI1, GLIS1, GLIS3, GPC6, GRHL2, GRID2, GRM7, GYPC, HCN1, HJV, HOMER1, HS6ST2, HTRA1, HUNK, IGF1R, IGF2, IGSF9, IL17B, INHBB, INPP4B, JOSD2, JPH2, KCNC2, KCNH7, KCNK3, KCNT2, KIF21A, KIF26B, KRT14, KRTDAP, LCA5L, LDAF1, LEF1, LGR5, LHX2, LMO1, LONRF2, LRFN5, LYPD6B, MAGI1, MAML2, MARCHF11, MARCHF3, MCU, MED15, MEGF10, MEGF9, MEST, MFHAS1, MLIP, MPPED1, MSC, MSRA, MSRB3, MTX2, MYH8, MYL4, MYO16, MYO3B, MYRIP, NALF1, NCALD, NCEH1, NCKAP5, NEBL, NHS, NKAIN2, NKD1, NOX4, NPR3, NSMF, OBSCN, OSBPL3, OXR1, PARD3B, PAWR, PAX7, PCBP3, PCDH7, PCGF5, PDE11A, PDE4D, PDZRN3, PDZRN4, PEG3, PELI2, PHACTR1, PHACTR2, PKIA, PKP1, PLCB4, PPM1H, PPP1R12A, PPP1R9A, PPP4R4, PRKAR1B, PRR16, PRRX2, PTGES, PTN, PTPN14, PTPRD, R3HDM2, RALYL, RARG, RBFOX1, RBM24, RBMS3, RCAN1, RHOJ, RIMS1, RIPOR3, RNF43, ROBO1, ROR1, RORC, SACK1B, SATB1, SCEL, SEMA6B, SH3BGR, SH3BP4, SHC1, SHISA2, SHROOM3, SLC35F1, SLC6A1, SLCO3A1, SLIT3, SOBP, SORCS2, SOX5, SPSB4, SRPX, SSBP2, ST6GALNAC3, STIM1, STK26, STK39, SYNE2, TECRL, TFAP2A, THEM5, THRB, TIAM1, TIAM2, TMEM108, TMEM114, TMEM132C, TMEM182, TMEM38A, TMEM47, TNFRSF19, TOX, TPBG, TPK1, TRABD2B, TRDN, TRPV4, TSHZ2, TTC28, TTN, TUFT1, VAV3, VMA21, WNT3A, WNT5B, XK, XPO4, YIPF7, ZBTB7B, ZHX2, ZNF362, ZNF385D, ZNF423
